Paper: PMC7805826
Gene lists read by software from the paper's tables and supplementary files (Rummagene). Names were converted to human gene symbols, whatever the organism studied; row order is not kept.

Column: frobt-05-00057.nxml--Unnamed_0
Caption: **Table 5**  Model Quality Results: Frequency of model superiority, and margin of improvement; F = FeatureF1F2F3F4F5F6F7F8F9F10All
Genes (8): ATP5PF, F10, F9, F5, F7, F3, F2, F8
